Paper: PMC5742619
Source: Rummagene, which extracts columns of genes from supplementary tables. Genes are given as human symbols even where the study used another organism, and not in the table's order.

Column: fimmu-08-01810.nxml--Gene_symbol
Caption: difference did not influence our conclusions, as microarray data were validated by qPCR (Table **2**)  Selected genes of interestMicroarrayp-ValueCHIT1GPNMBCCL18OLR1CD68MSR1CXCL16CXCR4NPYKANK4
Genes (10): CCL18, CD68, CHIT1, CXCL16, CXCR4, GPNMB, KANK4, MSR1, NPY, OLR1
